Paper: PMC12584322
Gene lists read by software from the paper's tables and supplementary files (Rummagene). Names were converted to human gene symbols, whatever the organism studied; row order is not kept.

Column: 12885_2025_15091_MOESM8_ESM.docx-0-GLUT1
Genes (5): UHRF1, SLC2A1, GAPDH, HK2, LDHA
